Gene lists read by software from the paper's tables and supplementary files (Rummagene). Names were converted to human gene symbols, whatever the organism studied; row order is not kept.

Genes (7): CCL2, CCL5, CRP, CSF1, IL10, IL5, VEGFA
Column: elife-60849-fig4-data1.xlsx-Fig_4b-Fig_4_b; elife-60849-fig4-data1.xlsx-Fig_4c-Fig_4_c; elife-60849-fig5-data1.xlsx-Fig_5e-Fig_5_e
Caption: Source data file for Figure 4

Paper: PMC7690950
